Paper: PMC6930210
Source: Rummagene, which extracts columns of genes from supplementary tables. Genes are given as human symbols even where the study used another organism, and not in the table's order.

Column: 41598_2019_56341_MOESM1_ESM.docx-1-Hypothalamic_neural_peptide-coding_genes
Caption: The differentiated hiPSCs reportedly complete neural commitment at day **1**  Supplementary information
Genes (39): AGRP, ARNT2, ASCL1, AVP, BMP7, CARTPT, CCK, CORT, CRH, GALP, GAST, GHRH, GNRH2, HCRT, HMX2, KISS1, LHX1, MAP2, NKX2-1, NPVF, NPW, NPY, NR5A1, OTP, OXT, PDYN, PENK, PNOC, POMC, POU3F2, PRLH, RAX, SHH, SIM1, SIX3, SST, TRH, TUBB3, VAX1

Column: 41598_2019_56341_MOESM1_ESM.docx-2-Neural_peptide-coding_genes
Caption: The differentiated hiPSCs reportedly complete neural commitment at day **1**  Supplementary information
Genes (60): ACTB, AGRP, ASH1L, CARTPT, CORT, CRH, EZH1, EZH2, GALP, GAST, GHRH, GNRH2, HDAC1, HDAC10, HDAC11, HDAC2, HDAC3, HDAC4, HDAC5, HDAC6, HDAC7, HDAC8, HDAC9, KAT2A, KAT5, KAT6A, KAT7, KDM1A, KDM1B, KDM2B, KDM5A, KDM5B, KDM5C, KDM5D, KDM6A, KDM6B, KDM7A, KISS1, KMT2A, MAP2, NPW, NPY, OGA, OGT, OXT, PDYN, PENK, POMC, PRDM9, PRLH, RIOX1, SETD1A, SETD1B, SETD7, SIRT1, SIRT2, SMYD3, SUZ12, TRH, TUBB3

Column: 41598_2019_56341_MOESM1_ESM.docx-3-Name
Caption: The differentiated hiPSCs reportedly complete neural commitment at day **1**  Supplementary information
Genes (6): AGRP, CARTPT, CRH, GHRH, NPY, TRH
